Paper: PMC5793165
Gene lists read by software from the paper's tables and supplementary files (Rummagene). Names were converted to human gene symbols, whatever the organism studied; row order is not kept.

Column: genes-09-00012.nxml--Target_Protein-Coding_Gene_s
Genes (7): DYNLT2, ERICH2, FOXA2, LRRC32, LUC7L3, UBN2, ZNF683
